Paper: PMC11015706
Source: Rummagene, which extracts columns of genes from supplementary tables. Genes are given as human symbols even where the study used another organism, and not in the table's order.

Column: sj-xlsx-2-pdp-10.1177_10935266231204788.xlsx-Table_S2_NanoString_Probes-Unnamed_1
Genes (617): BRCA2, WT1, MAP3K12, NGFR, ITGB3, GPC3, MCM6, BAP1, PIK3R4, ITGA6, POLE2, TSPAN7, GNAQ, SMAD7, VPS33B, RPS27A, TCF3, LEFTY1, SLC7A11, IL6, CKS2, FOXM1, CSNK1E, TGFB1, MAPK8, AHCTF1, E2F1, C1S, IRF2, PRKX, BRCA1, CCNB1, E2F5, WNT2B, CYP2E1, EEF1A1, MCM2, PPARGC1A, MLLT3, FGF13, KMT2D, H3-3B, LIF, IL22RA1, WNT7A, CACNA1H, NUCLEOLIN, RAD21, TSC1, SF3B1, CACNB2, FOXL2, PBRM1, HOXA10, FGF11, MAPK12, ITGA7, EIF2AK3, CREB3L4, PIM1, PROM1, HDAC6, RHBG, ANGPT2, BUB1, CREB3L3, PRKACA, CCND1, SMO, EGFR, MKI67, SHC3, HDAC4, TNFRSF14, FGF21, GSTZ1, CDKN2A, CDKN2D, GADD45A, NF2, IL2RB, CACNB3, UBB, WNT10A, PIK3R1, CYP1A1, IL3RA, CCNA2, CSF1R, MYB, NOS3, FOSL1, MT1M, EED, JAK3, IL2RA, MMP7, MEN1, SUFU, MYCN, SAP130, HDAC3, BMPR1B, CRLF2, CDK11B, MMP2, BCL2A1, PANK1, TNFRSF19, CDC25C, LAMB3, APCS, MMP9, BIRC3, RIN1, SUZ12, NTRK2, FAS, FGFR4, FZD9, MRM2, BBC3, COG7, CDK11A, HPGD, COL11A2, MYOD1, SAA2, CCT6B, MAP2K2, ESR1, GADD45B, PEG3, H3-3A, FANCG, DHX16, GDF6, KDR, WNT5A, HRAS, MUTYH, AFP, FANCD2, ALB, MED12, HES5, ACAN, GPC4, GLI2, ALDH2, E2F2, CDK12, KRT19, PHLDA3, ABCB11, AR, IL13RA2, VHL, JAG2, FGF8, SETD2, GNG4, PDGFA, ITGA8, TMEM106A, IGFBP3, IGF2BP2, NFATC1, SLC22A9, NKD1, NUBP1, RASGRF1, BIRC5, IGSF1, NPM1, SPATA18, TLX1, HMGA2, SF3A3, BEX1, IFNA17, HDAC9, HPD, ZMYM3, TRRAP, HDAC2, FANCA, FGF23, DROSHA, BCL2, ITGB7, TRIM71, SFRP4, SNAI1, EIF2B4, BRAF, GRB2, WIF1, DKK2, NPM2, APCDD1, SOD1, TSLP, AGK, DDX3X, FUT8, PLAG1, GNG7, BAMBI, RASGRF2, RGCC, IRAK3, CASP10, SMARCB1, CYP2A6, FZD7, SIX1, STK11, HSD17B6, GPATCH3, HAT1, PIK3CD, DTX1, TNC, IGF2BP3, L1CAM, SMARCAD1, WNT11, LZTR1, PLCE1, CDH1, PIK3CG, PREPL, CRP, IDH1, GLI1, THY1, BMP8A, CLDN2, CCN1, HGF, ALDH4A1, ID3, MCM5, TSC2, NOL7, PDGFRA, IL23R, NOX5, AKT2, ARID4A, GHR, NF1, SERPINI1, EP300, FGF1, ACVR1, RHOT2, NQO1, ETV4, MAPK8IP2, KRAS, VEGFA, DKK1, RASSF1, MDM2, SLC2A3, CCNB3, FDXR, UBE2T, DUSP4, RAD51, H1-2, RAN, PRKAR2A, ARID1B, STAG2, CAMK2B, FGF12, GRIA3, EFNA2, B2M, RB1, NCOR1, PIAS1, WNT2, TIA1, CDKN2C, DAXX, DNAJC14, FBXW7, HELLS, IL15, MMP1, FZD8, HSPA6, ITGB8, RPS6KA3, DDX50, RXRG, EDA2R, CDCA7, DEFA5, SMARCA4, SALL4, BMP7, FGFR2, MBD2, DLGAP5, COMP, FGF7, FANCE, FGF14, GAS1, STRADA, KMT2B, TNFRSF10C, AURKA, COL4A4, KDM6A, TUBA1A, CDK6, PAK3, LIN28B, MRPS5, BDNF, PRMT8, PPP2R1A, HHIP, TRIM22, TNN, JMJD1C, JAK1, SAE1, CDK4, LAMA3, HES1, FZD3, ZC3H14, FGF19, NOTCH1, ROS1, FLNC, RBX1, CYP2F1, RPS27L, H3C2, ARID2, DGCR8, PLA2G4A, E2F3, COL24A1, APOC4, ARF1, YAP1, HMGA1, COL2A1, SMARCA1, ERCC3, ALK, TWIST1, MAP2K1, MAP2K4, CNOT10, FGF20, ANKRD1, PRKAR2B, LMO1, GLI3, FGFR1, AKT1, ARNT2, RIDA, CCT8L2, KMT2C, PRKAR1A, PAK2, PKMYT1, AMER1, MYC, GLUL, ACTG1, PLCB4, MITF, RP1L1, CHD3, PDGFRB, IL10, ITGB6, PARK7, IL6ST, AMBP, PGF, ERBB3, ATRX, RET, NAT2, FRRS1L, TERT, BRD7, EPO, MTOR, RAMP3, RPL10A, FANCI, TMUB2, OSM, CDH2, ATP1A2, WNT4, HAO2, VIM, AXIN1, PTCHD4, MCL1, CHEK1, PLK1, BMP5, NT5DC2, TAF9, ITGA2, PTCH1, JMJD8, VEGFD, GJA1, MYBL2, SH3PXD2B, SHH, MATN3, STAT3, DDB2, FZD10, NFE2L2, PAX8, AQP9, CCNB2, AREG, ANGPT1, ARMH3, SFRP1, EZH2, LFNG, RNF43, CNOT4, DLC1, SOCS3, EDC3, NLE1, IGF2, JAK2, AMMECR1L, U2AF1, NR4A3, CDKN1B, NOTCH3, FASLG, MAPK8IP1, RAF1, PLXDC1, SNUPN, APC, CDC25A, AURKB, ACAD11, CEBPE, KCNU1, WNT5B, RPS6KA6, ACVR1C, IL20RB, PRKCB, IL7, MYD88, IL1B, LAMC3, TBP, MME, IFNG, TLK2, CDK1, CACNA1C, TRIM39, TOP2A, REG3A, STAT5B, MAPK10, FGFR3, TMEM119, DKK4, FANCB, MDM4, SMAD4, MAPK1, CACNB4, AZIN1, NPNT, HNF1A, CDC6, FGF3, OLFML2B, IHH, SOX9, HOXA9, CIC, ACTB, ERRFI1, ZNF143, WNT16, RBM45, BAX, ITGA2B, APOB, PEG10, CREBBP, PIK3CA, USP39, MAPK3, AMH, PDIA2, DLK1, DTX3, CC2D1B, CACNG4, CDKN2B, PRPF38A, ODC1, ERBB2, RASGRP1, BCOR, COL11A1, AXIN2, GPATCH4, SIX2, HDAC1, PTPN11, IDH2, BMP4, ACAD9, MTMR14, NRAS, ITGB4, ACVR2A, JAG1, NNT, EFNA5, SMARCA2, MAPT, CDKN1A, NGF, GNA11, CD24, FUBP1, PTCRA, SLC4A1AP, CBLC, ETV7, MAP3K5, TNFSF10, ASL, AEN, BAG3, PNN, ATM, RPA3, SPP1, MPO, CHAD, CHD4, ARID1A, CCN2, ZIC2, KEAP1, UHRF1, KIT, IGF2BP1, EDEM1, CNTFR, ZKSCAN5, INHBA, ATF6, FZR1, DICER1, PLA2G2A, TGFB2, FCF1, CREB3L1, DUSP9, PTGR1, DNAJC22, POLR2A, WNT10B, GNAS, THBS4, PSMD10, SMAD9, GAPDH, CCND3, PRTG, CCNE1, LGR5, CPS1, TTC31, JPT1, CCNE2, RIPPLY1, MET, GZMB, FGF10, UBE2D2, PDGFB, PTEN, LEF1, SNAI2, KCNJ5, BAG4, TP53, MCC

Column: sj-xlsx-2-pdp-10.1177_10935266231204788.xlsx-Table_S2_NanoString_Probes-Unnamed_8
Genes (621): BAMBI, SMAD7, BIRC3, MCM6, FUT8, ALK, SH3PXD2B, MMP1, IL2RA, TGFB2, TSC1, CCT6B, FGFR4, KRT19, FGF13, MCM2, KMT2B, ZKSCAN5, MAP3K5, PLK1, WNT16, MAPK10, DDX50, MDM2, TMEM119, CDCA7, MTOR, IDH1, PIK3CG, CLDN2, STAT5B, ITGA2B, HRAS, CDH2, PIK3CD, PAX8, MLLT3, PDGFRA, TERT, BBC3, HGF, SAP130, MAP3K12, FZD7, DTX3, JAG1, GNG4, HMGA2, HPGD, CSNK1E, JMJD8, KEAP1, SMAD4, JAK1, KCNJ5, PIM1, CREBBP, CHAD, BMPR1B, NKD1, UBE2D2, RHOT2, OSM, MAPK12, PIK3R4, FGF7, GPC3, SMARCA1, MRM2, AR, DAXX, NF2, GSTZ1, SHC3, TLK2, REG3A, IGF2BP1, ITGB3, FANCG, FZD3, FANCD2, GDF6, PTCHD4, PHLDA3, GLI2, ARID1A, PEG10, ITGA8, DDX3X, NT5DC2, TUBA1A, FBXW7, CDK4, RASGRP1, ACAD9, ESR1, ZMYM3, GJA1, TLX1, TSLP, IL13RA2, BUB1, PANK1, SIX2, ATF6, TSC2, GAS1, KMT2D, SOX9, VPS33B, NUBP1, CEBPE, B2M, TNFRSF19, ARMH3, RPS27A, FGFR1, IGF2BP2, PRKAR1A, CCNA2, IL1B, GADD45A, MYBL2, ACAN, CDC25A, KRAS, SLC2A3, AREG, GNG7, EP300, EZH2, JMJD1C, RPS6KA6, ACVR2A, MCC, BCOR, FZR1, ACTB, GNA11, MYC, NF1, PKMYT1, PRKAR2A, EDEM1, PSMD10, BDNF, FGFR3, PREPL, NOL7, AZIN1, CCNE2, PTEN, FGF10, THBS4, CDK12, CAMK2B, RPL10A, TWIST1, NUCLEOLIN, NOTCH1, SALL4, GADD45B, CDK11B, STAG2, FZD10, FAS, SMARCA4, SUZ12, FANCB, COG7, CCN1, AQP9, RASSF1, RAMP3, ARF1, COL2A1, ITGB8, L1CAM, PTCH1, PLCE1, COL24A1, FRRS1L, EEF1A1, SF3B1, AURKB, WNT5B, NQO1, ALDH4A1, BAX, TOP2A, POLE2, NAT2, ITGA6, FOXM1, CCNB1, NGF, FGF20, BCL2, H3-3A, AHCTF1, TRIM71, HSPA6, CIC, MMP9, CCNE1, PAK2, SAE1, ZIC2, IL20RB, SLC4A1AP, HDAC2, IL2RB, PPP2R1A, CHD3, BMP5, DNAJC14, CDKN2A, HPD, CDK6, LIN28B, SMAD9, MBD2, ITGA7, JAK2, CDKN2C, ARID2, PDIA2, APC, CCT8L2, GHR, IRF2, IGF2BP3, TMEM106A, NCOR1, FANCI, EDC3, LFNG, PTCRA, COMP, ABCB11, STK11, AMMECR1L, TIA1, IL7, BCL2A1, ITGB6, RXRG, APOC4, DLGAP5, SFRP4, GLUL, FGF1, TTC31, DICER1, ETV7, WNT2B, RET, HMGA1, GAPDH, AKT2, APCS, MET, COL11A1, RIPPLY1, NFATC1, CHEK1, IL6ST, SHH, BEX1, EDA2R, C1S, JAG2, WNT4, BIRC5, DKK4, CACNB3, FANCA, ANGPT1, NPM2, FGF14, VIM, DUSP9, NTRK2, MYCN, MAPK8, AXIN2, IGSF1, ODC1, FGF21, ACTG1, HES5, MCL1, HDAC9, AMER1, GNAQ, NOTCH3, ATP1A2, HNF1A, BRD7, CCNB3, CKS2, PTGR1, TNC, FASLG, BMP4, TRIM39, ASL, AGK, H1-2, LEFTY1, ANKRD1, HDAC6, BAG3, HDAC1, E2F2, MED12, CDC6, UHRF1, CDKN1A, GRIA3, RASGRF2, HES1, IDH2, BAG4, LMO1, ACAD11, MYB, UBB, DEFA5, INHBA, FGFR2, NPM1, ARID1B, PLA2G4A, RBM45, MKI67, PDGFA, CCNB2, PNN, ZC3H14, FOSL1, RNF43, MAP2K2, RPS27L, GNAS, ANGPT2, SIX1, PRKX, GLI1, AURKA, BAP1, FGF19, GPATCH3, SOCS3, FGF23, SFRP1, NRAS, MAP2K4, MITF, EIF2AK3, TNFSF10, KIT, SLC22A9, CRLF2, FGF3, STAT3, BMP7, PGF, ERCC3, PRKACA, PRPF38A, FGF8, WNT5A, CNTFR, HOXA10, ARID4A, SERPINI1, SF3A3, PBRM1, DKK1, SMARCA2, PIAS1, CACNA1C, CPS1, FGF11, KMT2C, MTMR14, AMBP, MMP2, GZMB, FOXL2, CACNG4, ATRX, MAPK8IP1, FCF1, DDB2, SOD1, MAP2K1, PROM1, DNAJC22, JPT1, SMARCB1, GRB2, VHL, IGF2, MT1M, TCF3, RBX1, BRCA2, ALB, EIF2B4, PLXDC1, FUBP1, TNFRSF10C, ERRFI1, DKK2, MAPT, FGF12, KCNU1, PLCB4, LAMB3, VEGFD, WNT10B, PRTG, PAK3, ERBB2, MPO, MRPS5, HELLS, IL22RA1, IHH, SETD2, DGCR8, PDGFRB, NFE2L2, MYOD1, CSF1R, ITGB4, CYP2A6, CNOT4, CDC25C, LGR5, NR4A3, NOX5, LAMA3, RAD21, CREB3L1, RIDA, IL10, KDM6A, MMP7, AFP, TSPAN7, CDK1, PLAG1, MEN1, HHIP, SMARCAD1, MAPK3, CDKN2B, E2F5, ARNT2, DTX1, ITGA2, CHD4, RAN, CYP1A1, IRAK3, UBE2T, NOS3, RPA3, AMH, HAT1, SLC7A11, LAMC3, BMP8A, KDR, DLK1, SMO, PRMT8, VEGFA, RIN1, PDGFB, STRADA, PTPN11, WNT10A, CREB3L4, U2AF1, BRCA1, YAP1, TMUB2, CRP, DUSP4, NLE1, CCND3, CNOT10, DHX16, WIF1, THY1, LZTR1, CACNA1H, SNAI2, EPCAM, EED, OLFML2B, SUFU, GPATCH4, ERBB3, ACVR1, ACVR1C, FZD8, CD24, AEN, AKT1, APOB, CYP2E1, RHBG, IGFBP3, IFNG, CDK11A, EGFR, HOXA9, TAF9, PRKCB, MATN3, WNT7A, CACNB2, RPS6KA3, MDM4, HDAC4, RAD51, CCN2, HDAC3, TNFRSF14, CTNNB1, SAA2, IFNA17, RB1, ROS1, COL4A4, PLA2G2A, PIK3R1, BRAF, CBLC, ETV4, RP1L1, MYD88, CDKN1B, E2F1, SPATA18, SNAI1, HSD17B6, MCM5, EFNA2, FLNC, NNT, EPO, AXIN1, ZNF143, FANCE, NGFR, PPARGC1A, LIF, SPP1, TNN, APCDD1, USP39, DLC1, CYP2F1, WT1, ITGB7, FZD9, MAPK1, DROSHA, E2F3, TGFB1, IL3RA, MAPK8IP2, H3-3B, CREB3L3, TRRAP, IL23R, EFNA5, REG1A, POLR2A, IL15, WNT11, TBP, FDXR, ID3, IL6, CACNB4, PEG3, RGCC, LEF1, TP53, COL11A2, PRKAR2B, GLI3, CCND1, GPC4, NCOA6, MME, CASP10, CDH1, JAK3, NPNT, PARK7, SNUPN, RASGRF1, RAF1, ATM, TRIM22, CC2D1B, WNT2, PIK3CA, MUTYH, H3C2, HAO2, ALDH2, CDKN2D

Column: sj-xlsx-4-pdp-10.1177_10935266231204788.xlsx-Table_S4_Fold_Exp_vs_Non_Tumor-Supplemental_Table_S4_Top_50_genes_over_and_under_expressed_in_HB-like_tumor_and_HCC-like_tumor_components
Genes (94): CCN1, HSD17B6, TNFRSF10C, IGSF1, INHBA, GADD45B, FRRS1L, CPS1, ALDH4A1, C1S, AXIN2, CCND3, NAT2, SFRP4, PPARGC1A, APOC4, GHR, IGF2BP1, TSLP, REG3A, CCN2, LGR5, ODC1, GPC3, SOX9, HHIP, SAA2, ITGA6, CDK1, STAT3, NGFR, CYP2A6, RHBG, IGFBP3, NOS3, ESR1, CHAD, AKT1, BCL2A1, GRIA3, NNT, CRP, NPNT, MMP1, SMO, TNFRSF19, COL2A1, MYC, SERPINI1, ALB, RIDA, KCNJ5, LAMA3, IL6, IGF2, CNTFR, MAP3K5, PLA2G2A, ITGA2, GLUL, CDK6, RNF43, FGFR2, MME, BEX1, CDKN2A, RIPPLY1, MT1M, PLAG1, ABCB11, IGF2BP2, HPGD, PEG3, HAO2, PRKAR2B, PEG10, SLC7A11, CD24, CCNE2, PHLDA3, RXRG, PTGR1, NKD1, AMER1, FGF12, GSTZ1, HDAC4, H3C2, SLC22A9, ASL, MCC, DLK1, ERRFI1, BMP4

Column: sj-xlsx-4-pdp-10.1177_10935266231204788.xlsx-Table_S4_Fold_Exp_vs_Non_Tumor-Unnamed_5
Genes (94): RIDA, APOC4, DUSP9, TRIM71, FANCA, CCN1, CCNB1, IGF2BP1, FRRS1L, PLA2G2A, CBLC, GSTZ1, MT1M, CCNB2, NPNT, CYP2E1, CDKN1A, SPATA18, TNFRSF10C, PTGR1, AR, TGFB1, CDC25A, SERPINI1, PRTG, CRP, UHRF1, IGF2BP2, PEG10, IGSF1, RHBG, BEX1, HELLS, B2M, SAA2, FGFR3, PRKCB, GRIA3, RPS27L, TOP2A, CDK1, FAS, HSD17B6, MCM6, CHEK1, ESR1, DLGAP5, BUB1, PDGFRA, ABCB11, HAO2, NGFR, HPGD, PLK1, LIN28B, MAP3K5, RNF43, TRIM22, C1S, AQP9, LGR5, FGFR2, IGFBP3, NAT2, GADD45A, GPC3, APCS, CDK6, AXIN2, NKD1, RAMP3, COL2A1, NNT, TNFRSF19, GNG4, CCNA2, GHR, CYP1A1, MYBL2, MCC, NT5DC2, HGF, H3C2, GADD45B, HHIP, AFP, BIRC5, CYP2A6, DLK1, ALDH2, AURKB, STAT3, DKK1, PEG3

Column: sj-xlsx-5-pdp-10.1177_10935266231204788.xlsx-Table_S5_DE_HCC_HB_Components-Unnamed_1
Genes (49): MCM2, UHRF1, DUSP9, DKK1, CCNA2, CDC6, COL2A1, FGFR3, CHEK1, CDK1, MKI67, ANGPT2, CACNA1H, AFP, NT5DC2, PRTG, TRIM71, CCNB1, EZH2, FOXM1, MCM6, THY1, SERPINI1, TOP2A, FANCD2, AURKB, E2F5, BUB1, E2F3, FANCA, IGF2BP1, PLK1, GNG4, BRCA1, SNAI2, ACAN, BIRC5, HMGA1, IGSF1, CCNB2, DLGAP5, E2F1, LIN28B, CDCA7, CDC25A, CCNE1, SOX9, H3C2, MYBL2

Column: sj-xlsx-5-pdp-10.1177_10935266231204788.xlsx-Table_S5_DE_HCC_HB_Components-Unnamed_4
Genes (48): SMARCA2, GADD45A, CBLC, IL6, BAMBI, EDA2R, HHIP, MDM2, BCL2A1, ITGA6, ALDH2, AQP9, ABCB11, PHLDA3, SPATA18, CDKN1A, FGF12, KCNJ5, RPS6KA3, BBC3, LAMA3, GHR, BMP4, RIPPLY1, RPS27L, FGF21, SOCS3, REG3A, AR, CLDN2, GLUL, HGF, GAS1, SAA2, FDXR, HSD17B6, LIF, CHAD, CYP2E1, CYP1A1, APOC4, NTRK2, FAS, CDKN2A, DDB2, BIRC3, APCS, C1S
